Paper: PMC9468367
Source: Rummagene, which extracts columns of genes from supplementary tables. Genes are given as human symbols even where the study used another organism, and not in the table's order.

Column: Table2.XLSX-gene-m7G_gene
Caption: Click here for additional data file
Genes (29): AGO2 CYFIP1 DCP2 DCPS EIF3D EIF4A1 EIF4E EIF4E1B EIF4E2 EIF4E3 EIF4G3 GEMIN5 IFIT5 LARP1 LSM1 METTL1 NCBP1 NCBP2 NCBP2L NCBP3 NSUN2 NUDT10 NUDT11 NUDT16 NUDT3 NUDT4 NUDT4B SNUPN WDR4

Column: Table6.XLSX-riskDiff-gene
Caption: Click here for additional data file
Genes (745): ABCC1 ACTL8 ADAP1 ADCY1 ADH1C ADH4 ADORA1 ADRA1A ADRA2C AFP AGR2 AKR1B1 AKR1B10 AKR1B15 AKR1D1 ALDH3A1 ALPI ANGPTL7 ANKRD13B ANLN ANO1 ANO9 AP1M2 AQP10 AREG ARFGEF3 ARHGAP11A ARHGAP39 ARHGEF39 ARID3A ARL14 ARNT2 ARSI ASCL2 ASF1B ASPM ASRGL1 ATP6V0D2 AUNIP AURKB AVPR1A B3GALNT1 B3GNT3 B3GNT7 BACE2 BAMBI BARD1 BARX1 BATF BBOX1 BCAT1 BEND3 BICC1 BIRC5 BIRC7 BLM BMF BPIFB2 BUB1 BUB1B C19orf33 C1QTNF12 C1orf116 C3orf85 C5orf34 C5orf46 C6 C6orf132 C8orf88 CA9 CABYR CACNG4 CARMIL1 CBX2 CCDC183 CCL20 CCL26 CCNB1 CCNB2 CCNF CD177 CD207 CD24 CD7 CDC20 CDC25A CDC25C CDC45 CDC6 CDCA2 CDCA3 CDCA4 CDCA5 CDCA7 CDCA7L CDCA8 CDCP1 CDH16 CDH17 CDK1 CDKN1C CDKN2A CDKN3 CDT1 CEACAM6 CENPA CENPE CENPF CENPH CENPI CENPK CENPL CENPM CENPO CENPW CEP55 CFAP144 CFHR4 CHAF1B CHEK1 CHGA CHGB CHML CHODL CHRNA4 CIB2 CIDEC CIP2A CIT CKAP2L CKS2 CLDN4 CLEC2L CLIC1 CLIC3 CLSPN CNDP1 CNKSR1 CNTNAP1 COL11A1 COL2A1 COL9A2 COX7B2 COXFA4L2 COXFA4L3 CPA2 CREB3L1 CRHBP CRLF1 CSAG1 CSAG2 CSF3R CTAG2 CTHRC1 CTNND2 CTSE CTSV CTXN1 CUZD1 CXCL1 CXCL17 CXCL5 CYP26A1 CYP26B1 CYP2A13 CYP2A6 CYP2A7 CYP2B6 CYP2C8 CYP3A4 CYP3A43 CYP4A22 CYP8B1 DBN1 DEPDC1 DEPDC1B DHDH DKK1 DLGAP5 DLK2 DMBT1 DNASE1L3 DNM1 DPEP1 DQX1 DSCC1 DTL DUSP4 DUSP9 DZIP1 E2F2 E2F8 ECT2 EDARADD EFNA3 EFNA5 EGLN3 ELFN1 ELOVL7 EME1 ENO2 ENTPD2 EPHB3 EPO EPPK1 EPS8L3 ERCC6L EREG ERFL ERP27 ESR1 ESRP1 ETNPPL ETV4 EVC2 EXO1 F9 FABP4 FABP6 FAM133A FAM171A2 FAM240C FAM241B FAM24B FANCD2 FANCI FBLL1 FBLN1 FCER1G FCGBP FCGR1A FCHO1 FCN2 FCN3 FDCSP FERMT1 FHOD3 FKBP10 FLNC FNDC5 FOLR1 FOXJ1 FOXM1 FOXO6 FOXP3 FRAS1 FUT2 FXYD1 FXYD2 G6PD GAL3ST1 GAREM2 GAS2L3 GBA3 GCGR GCK GCNT1 GCNT3 GDF10 GDF15 GDPD3 GFRA3 GINS1 GINS4 GJB3 GJB6 GLDN GLYAT GLYATL1 GNAZ GNRH2 GPLD1 GPR35 GPRIN1 GPRIN2 GPSM2 GSTM1 GTSE1 GTSF1 GUCA2A GUCY2C GYS2 H2AX HAO2 HAVCR1 HELLS HENMT1 HID1 HILPDA HJURP HK2 HMGA1 HMMR HOMER1 HOMER3 HOXA5 HOXC9 HROB HS6ST2 HSD11B1 HSD17B13 HTR1D HTR3A IBSP IGF2BP1 IGF2BP2 IGF2BP3 IGFBPL1 IGSF1 IGSF3 IKBKE IL11 IL18 IL36R IL4I1 ILDR1 IMPDH1 INAVA INHA IQGAP3 ITGA2 ITGA3 ITPR3 JPT1 KCNB1 KCNE5 KCNF1 KCNH2 KCNJ11 KCTD17 KEL KIF11 KIF14 KIF15 KIF18A KIF18B KIF20A KIF23 KIF2C KIF3C KIF4A KIFC1 KIRREL2 KLF5 KNTC1 KPNA2 KRT17 KRT20 KRT23 KRT80 LAMP5 LAPTM4B LEFTY1 LGALS2 LHFPL2 LIF LIN28B LIPH LMNB1 LPAR2 LPCAT1 LRFN1 LRP12 LRRC1 LY96 LYPD1 LYPD6B LYZ MACIR MAD2L1 MAEL MAGEA12 MAGEA3 MAGEA6 MAGEA8 MAMSTR MAPK13 MARCKS MARCKSL1 MATN3 MBOAT4 MCM10 MCM2 MCM4 MCM6 MCOLN3 MDFI MDK MELK MELTF MEP1A MEX3A MFSD2A MIOX MISP MKI67 MLF1 MMD MMP1 MMP10 MMP7 MMP9 MOGAT2 MROH2A MROH2B MSC MSI1 MT3 MTCL1 MTFR2 MTMR7 MUC13 MUC5B MYBL2 MYO18B MYO1A NAALADL1 NALF2 NAT2 NCAPD2 NCAPG NCAPH NDC80 NDN NDRG1 NEIL3 NEK2 NEURL3 NFE2L3 NLRP6 NMB NOX1 NPFFR2 NPTX2 NPW NQO1 NR0B1 NRM NRSN2 NT5DC2 NTS NUF2 NXPH4 OBSCN OIP5 OLFM4 OPRPN ORC1 ORC6 OSBP2 OXTR P2RY6 P3H4 PACSIN1 PAEP PAFAH1B3 PAGE1 PAQR4 PARPBP PBK PCLAF PDK4 PDP1 PDX1 PEBP4 PF4V1 PFKFB4 PFKP PFN2 PGAP4 PHLDA2 PI3 PIF1 PIMREG PITX1 PKIB PKM PKMYT1 PKP3 PLA2G1B PLA2G7 PLBD1 PLEKHB1 PLEKHG4 PLGLB2 PLK1 PLK4 PLPP2 PMAIP1 PNCK PNMA3 PNMA5 PODXL2 POF1B POPDC3 POU2AF3 PPP1R14D PPP2R2C PRAME PRC1 PROK1 PRR11 PRR36 PRR7 PRSS16 PRSS2 PRSS21 PRSS3 PSRC1 PTGES PTGS1 PTHLH PTK7 PTP4A3 PTTG1 PYCR1 RAB34 RAB38 RAB42 RACGAP1 RAD51 RAD54L RANBP3L RAP1GAP RAP1GAP2 RASAL1 RBL1 RBP2 RCOR2 RDH16 RDM1 RECQL4 REEP2 REN RENBP RFC4 RFPL4B RGS2 RHEX RIBC2 RIPPLY3 RMI2 RNASE2 RPL10L RRM2 S100A1 S100A11 S100A2 S100A3 S100A6 S100A8 S100A9 S100P SAA1 SAA2 SAA2-SAA4 SALL2 SALL4 SAPCD2 SBK1 SCGB2A1 SCRN1 SDS SEC14L2 SELENOM SEMA6A SERPINE2 SERPINI1 SFN SGO1 SGO2 SGPP2 SH3BP1 SHCBP1 SHISAL2A SIX2 SKA1 SKA3 SLC10A1 SLC13A2 SLC16A3 SLC1A5 SLC1A7 SLC22A1 SLC25A24 SLC25A47 SLC26A9 SLC27A5 SLC29A4 SLC2A1 SLC30A3 SLC38A1 SLC39A4 SLC45A4 SLC4A11 SLC52A2 SLC52A3 SLC5A11 SLC6A19 SLC6A8 SLC7A10 SLC7A11 SLFN13 SMIM22 SMIM31 SMKR1 SMOX SMPDL3B SOAT2 SOCS2 SOWAHD SOX4 SOX9 SPATC1L SPC25 SPDEF SPDYC SPHK1 SPIB SPINDOC SPINK1 SPINK4 SPP1 SPTSSB SQSTM1 SSTR2 SSTR5 SSUH2 ST6GALNAC4 STC2 STEAP2 STEAP4 STIL STK26 STMN1 STOX1 STRIP2 SULT1C2 SV2A SYT8 TACC3 TAT TCN1 TCTN2 TEAD2 TEDC2 TESC TFF1 TFF2 TGFB1 TGFB2 THRSP TINAG TKT TKTL1 TLCD3A TLDC2 TM4SF1 TM4SF20 TMC6 TMEM100 TMEM130 TMEM156 TMEM158 TMEM252 TMEM54 TMEM61 TMEM74B TMPRSS15 TMPRSS3 TMSB10 TNFRSF11A TNFRSF18 TNNC1 TNNI2 TNNT1 TONSL TOP2A TOR4A TPBG TPPP2 TPX2 TRAIP TRAM1L1 TREH TRIM16 TRIM45 TRIM54 TRIM71 TRIP13 TRNP1 TROAP TTC36 TTC39A TTK TTLL4 TUBA3C TUFT1 TYRO3 UAP1L1 UBE2C UBE2S UBE2T UCHL1 UGT1A10 UGT2B11 UGT3A2 UHRF1 UPP2 UROC1 VANGL2 VEPH1 VIL1 VIPR1 VNN2 VSIG1 WDHD1 WDR54 WDR62 WNK2 WNT6 XCL1 XRCC2 ZBTB12 ZBTB16 ZC2HC1A ZC3HAV1L ZG16B ZIC2 ZIC5 ZNF229 ZNF239 ZNF28 ZNF296 ZNF320 ZNF415 ZNF43 ZNF486 ZNF738 ZNF816 ZNF883 ZNF93 ZPLD1 ZSWIM5 ZWINT

Column: Table3.XLSX-corResult-m7G
Caption: Click here for additional data file
Genes (25): AGO2 CYFIP1 DCP2 EIF3D EIF4A1 EIF4E EIF4E2 EIF4E3 EIF4G3 GEMIN5 IFIT5 LARP1 LSM1 METTL1 NCBP1 NCBP2 NCBP3 NSUN2 NUDT10 NUDT11 NUDT16 NUDT3 NUDT4 SNUPN WDR4
